Paper: PMC11011737
Gene lists read by software from the paper's tables and supplementary files (Rummagene). Names were converted to human gene symbols, whatever the organism studied; row order is not kept.

Column: ijms-25-03678.nxml-Table_1-Biomarker
Genes (9): LCN2, TNFRSF1A, DKK3, TNFRSF1B, HAVCR1, EGF, WFDC2, CCL2, LOX
